Gene lists read by software from the paper's tables and supplementary files (Rummagene). Names were converted to human gene symbols, whatever the organism studied; row order is not kept.

Genes (5): RPL4, TRPA1, TRPV1, YWHAZ, HPRT1
Column: animals-10-02417.nxml--Gene_Symbol
Caption: gDNA contamination was verified by performing a minus reverse-transcription control PCR using YWHAZ primers (**Table 1**)  Primers used for real-time PCR, annealing temperature (Ta), and amplicon lengthHPRT1YWHAZRPL4TRPA1TRPV1

Paper: PMC7766004
